Source: Rummagene, which extracts columns of genes from supplementary tables. Genes are given as human symbols even where the study used another organism, and not in the table's order.

Genes (383): AIP, AKAP13, AKR1C1, AKR1C2, AKR1C3, AKT1, ANKRD11, ANP32A, APOBEC1, APOBEC2, APOBEC3A, APOBEC3B, APOBEC3C, APOBEC3D, APPBP2, APPL1, AR, ARID1A, ARID1B, AURKA, BAG1, BCAS2, BCAS3, BCL11A, BCL11B, BCL3, BLOC1S1, BRCA1, BRCA2, BRD8, CALCOCO1, CALR, CARM1, CASP8AP2, CAV1, CCNA1, CCNA2, CCND1, CCND3, CCNE1, CDC25A, CDC25B, CDC7, CDK5, CDK6, CDK7, CDK9, CDKN1C, CDKN3, CDT1, CFL1, CITED1, CITED2, CMTM2, COPS2, COPS5, CRABP2, CREBBP, CRTC1, CRTC2, CRTC3, CTBP1, CTBP2, CTNNB1, CYP19A1, DAP3, DAXX, DCAF6, DDX17, DDX20, DDX5, DDX54, DHX9, DNTTIP2, DUSP1, E2F1, E2F2, E2F3, E2F4, EDF1, EFCAB6, EHMT2, ELL, EP300, ESR1, ESR2, ESRRA, ESRRB, ESRRG, FAF1, FEN1, FHL2, FHOD1, FKBP4, FKBP5, FLII, FLNA, FOXG1, FOXH1, FOXO1, FOXO4, FUS, GADD45A, GADD45B, GADD45G, GADD45GIP1, GATA3, GMEB1, GMEB2, GSN, H2AZ1, HDAC1, HDAC2, HDAC3, HDAC4, HELZ2, HEY1, HHEX, HIF1A, HIPK3, HMGB2, HNF4A, HNF4G, HR, HSD17B1, HSD17B11, HSD17B12, HSD17B13, HSD17B2, HSD17B4, HSD17B7, HSD17B8, HSD3B1, HSD3B2, HSPA8, IDE, ITGB3BP, JAZF1, JDP2, JMJD1C, JUN, KAT7, KDM1A, LATS2, LCOR, LMO4, MCM10, MCM2, MCM3, MCM4, MCM5, MCM8, MCRS1, MED1, MED12, MED14, MED15, MED24, MED30, MGMT, MMS19, MNAT1, MPG, MTA1, MTA2, MTOR, MUC1, NCOA1, NCOA2, NCOA3, NCOA4, NCOA5, NCOA6, NCOR1, NCOR2, NEDD4, NELFB, NFYA, NFYB, NFYC, NONO, NQO1, NR0B1, NR0B2, NR1D1, NR1D2, NR1H2, NR1H3, NR1H4, NR1I2, NR2C1, NR2C2, NR2E1, NR2E3, NR2F1, NR2F2, NR2F6, NR3C1, NR3C2, NR4A2, NR4A3, NR5A1, NR5A2, NR6A1, NRBF2, NRIP1, NRIP2, NUMA1, PA2G4, PADI4, PAK6, PARK7, PARP1, PDPK1, PELP1, PGR, PHB2, PIAS1, PIAS2, PIAS3, PIAS4, PIN1, PLAGL1, PNRC1, PNRC2, POU4F2, PPARA, PPARD, PPARG, PPARGC1A, PPARGC1B, PPID, PPM1D, PPP5C, PPRC1, PRAME, PRKCD, PRMT1, PRMT2, PRMT3, PRMT5, PRMT6, PROX1, PRPF6, PSMC3, PSMC3IP, PSMC4, PSMC5, PSME3, PTEN, PTK2B, PTMA, PTMS, PUS1, PUS3, RACK1, RAD54L2, RAN, RANBP9, RARA, RARB, RARG, RB1, RBFOX2, RBM14, RBM39, RCC1, RCHY1, RELA, RERE, RHEB, RNF14, RNF4, RORA, RORB, RORC, RPL7, RPL7A, RXRA, RXRB, RXRG, SAFB, SAFB2, SAP30, SART3, SATB1, SCAND1, SENP1, SET, SF1, SF3A1, SFPQ, SGTA, SIN3A, SIN3B, SIRT1, SIX3, SKI, SLIRP, SMAD3, SMAD4, SMARCA2, SMARCA4, SMARCD1, SMARCD3, SMARCE1, SNW1, SOX4, SPDEF, SPEN, SQSTM1, SRA1, SRCIN1, SRD5A1, SRD5A2, SREBF1, SREBF2, SRY, SS18, STAT3, STAT5A, STAT5B, STS, STX8, SUB1, SULT1E1, SUMO1, SUPT6H, SUPT7L, SVIL, TADA2A, TADA3, TAGLN, TBL1X, TBL1XR1, TCF20, TCF21, TDG, TGFB1I1, TGIF1, TGS1, THRA, THRB, TLE5, TMF1, TP53, TPX2, TRIM24, TRIM25, TRIM28, TRIP10, TRIP11, TRIP12, TRIP13, TRIP4, TRIP6, TRRAP, TSC2, TXN, TXNRD2, UBE2I, UBE2L3, UBE3A, UBR5, UGT2B11, UIMC1, UNC45A, UXT, VAV3, VDR, WDR77, XBP1, XRCC5, XRCC6, YWHAH, ZFPM2, ZMIZ1, ZMIZ2, ZNF318, ZNF461, ZNF653, ZNHIT3, ZYX
Column: MOL2-19-2797-s003.docx-0-

Paper: PMC12515719
